Paper: PMC12697342 (part 7 of 9)
Source: Rummagene, which extracts columns of genes from supplementary tables. Genes are given as human symbols even where the study used another organism, and not in the table's order.

Column: jem_20250471_tables3.xlsx-ileal_PP_4_FDC-Gene
Genes (1669): A2M, AAGAB, ABCA2, ABCA3, ABCC3, ABCD3, ABHD14B, ABHD17C, ABI1, ABLIM3, ABRACL, ACACB, ACAD8, ACBD5, ACHE, ACKR1, ACLY, ACOT13, ACTA2, ACTB, ACTG1, ACTN1, ACTR3, ACYP2, ADAM10, ADAM12, ADAM22, ADAMDEC1, ADAMTS1, ADAMTS9, ADCY6, ADD3, ADGRG2, ADGRL3, ADH1B, ADI1, ADIRF, ADM, ADM2, ADPRS, ADRA2A, ADRB2, AFAP1, AFAP1L2, AFDN, AGA, AGFG1, AGPAT3, AGTRAP, AHCY, AIF1, AIG1, AKAP12, ALAS1, ALDH1B1, ALDH7A1, ALDH9A1, ALDOA, ALG14, ALOX5, ALOX5AP, ALPK2, ALPL, AMFR, AMPD2, ANAPC10, ANAPC15, ANAPC16, ANAPC7, ANGPT1, ANGPTL1, ANGPTL2, ANKH, ANKRD10, ANKRD13D, ANKRD17, ANKRD29, ANKRD37, ANKRD39, ANKRD44, ANKRD65, ANO10, ANO9, ANTKMT, ANXA7, AOC3, AP1G2, AP1S1, AP3M1, APAF1, APCDD1, APEX2, APOBEC3C, APOC1, APOD, APOE, APPL1, APRT, ARF3, ARFIP2, ARFRP1, ARGLU1, ARHGAP21, ARHGAP26, ARHGAP29, ARHGAP31, ARHGDIB, ARHGEF1, ARID1B, ARID5B, ARL1, ARL14EP, ARL4A, ARL4C, ARL6IP5, ARLN, ARMCX5, ARPC1A, ARPC1B, ARPC2, ARPC3, ARPC5, ARPC5L, ARPP19, ARRDC3, ARRDC4, ARSD, ART4, ASAH1, ASF1A, ASMTL, ASPHD1, ATAD3A, ATF3, ATF6, ATF7IP, ATG10, ATG3, ATG4A, ATIC, ATL2, ATOX1, ATP2B1, ATP5F1B, ATP5F1E, ATP5MK, ATP6V0B, ATP6V0E2, ATP6V1B2, ATP6V1D, ATXN2L, ATXN7, B2M, B4GALNT1, BACC1, BANF1, BASP1, BAZ1A, BCAT2, BCCIP, BCL2, BCL2A1, BCL2L1, BCL2L11, BCL3, BID, BIN1, BIRC2, BKGD, BLOC1S2, BMERB1, BMP2K, BMP4, BMS1, BNIP3L, BOD1L1, BRF2, BROX, BRWD1, BTG1, BTG2, BTN2A2, BZW2, C11orf68, C11orf96, C14orf119, C16orf86, C1QL1, C1QTNF1, C1QTNF3, C1R, C1S, C1orf21, C1orf56, C3orf38, C5orf15, C7, C8orf33, C9orf78, CACNA2D3, CACNB1, CADM1, CALD1, CALHM6, CALM2, CAMTA1, CAPG, CAPN1, CAPN6, CAPRIN1, CAPZA1, CARMIL1, CASK, CAV1, CAVIN1, CBR1, CBX3, CBX4, CCDC106, CCDC14, CCDC150, CCDC170, CCDC28A, CCDC28B, CCDC74B, CCDC80, CCDC85B, CCDC93, CCL19, CCL2, CCL21, CCM2, CCN1, CCN2, CCND2, CCNJL, CCNL1, CCT3, CCT5, CCT6A, CCT7, CCZ1, CD14, CD200, CD24, CD276, CD44, CD47, CD55, CD68, CD82, CD9, CDC14B, CDC34, CDC42BPB, CDC42EP1, CDC42EP3, CDC42EP4, CDC42EP5, CDC42SE2, CDC50A, CDH1, CDH11, CDH2, CDH3, CDK14, CDK16, CDK17, CDK19, CDK2AP1, CDKN2A, CDKN2B, CDX1, CEBPB, CEBPD, CEP83, CEPT1, CETN2, CFAP298, CFAP68, CFH, CFL1, CFLAR, CFP, CGNL1, CHCHD1, CHD3, CHD8, CHL1, CHLSN, CHMP4A, CHN1, CHPT1, CHRNA3, CHSY1, CIAO1, CIAO2B, CISD1, CITED4, CKB, CKS1B, CLASP1, CLDN4, CLIC2, CLINT1, CLIP1, CLMP, CLN5, CLN8, CLPTM1, CLTC, CLU, CMC2, CMTM6, CNN3, CNOT9, CNP, CNPY3, CNR1, COA1, COG2, COG3, COL13A1, COL14A1, COL1A1, COL1A2, COL3A1, COL4A4, COL5A2, COL6A1, COL6A2, COL6A3, COL9A2, COLEC12, COLGALT1, COMT, COPZ1, COQ4, COQ8A, CORO1C, COTL1, COX11, COX15, COX16, COX17, COX5A, CP, CR1, CR1L, CR2, CREB3L2, CREBL2, CREBZF, CREG1, CRELD1, CRIP1, CRIP2, CRISPLD2, CROT, CRY1, CRYAB, CS, CSE1L, CSF2RA, CSF2RB, CSNK1A1, CSNK1G2, CSRNP3, CSRP1, CSRP2, CST6, CSTA, CTBP1, CTHRC1, CTR9, CTSH, CTSS, CTSZ, CTTN, CUL1, CUX1, CXCL12, CXCL13, CXCL2, CXCR4, CYBA, CYP1B1, CYP27A1, CYP4F12, CYSTM1, CYTH1, DAG1, DAP3, DAPK1, DAPP1, DBI, DBP, DCAF6, DCBLD2, DCN, DDA1, DDB1, DDIT3, DDOST, DDX21, DECR1, DEDD, DEGS1, DENND2D, DENND6A, DEPP1, DERL1, DERL2, DFFA, DGKZ, DHCR24, DHCR7, DHDDS, DHRS4, DHRS4L2, DHRS7B, DHX9, DIDO1, DIP2B, DKK1, DMAC2L, DMRTA1, DNAAF2, DNAJA1, DNAJA2, DNAJB1, DNAJC15, DNAJC7, DNAL4, DNASE2, DNPH1, DNTTIP1, DOCK10, DOCK2, DOCK7, DPAGT1, DPEP1, DPH3, DPH5, DPP9, DPT, DPY19L1, DRAM2, DSC2, DSE, DSG2, DSP, DTX3L, DUSP1, DUSP22, DUSP6, DYNC1LI2, DYNLT1, DZIP1, E4F1, ECD, ECM1, EDN1, EDNRB, EDRF1, EEF1A1, EFEMP1, EFHD2, EFNB2, EGLN1, EGR1, EHD1, EHD4, EIF1, EIF2D, EIF3E, EIF4G1, EIF4G3, EIF6, ELAVL1, ELK1, ELMOD2, ELN, ELOB, ELP6, EMB, EMC8, EMD, EMP2, ENO1, ENOX2, ENPP2, ENPP5, EPAS1, EPB41L2, EPB41L3, EPCAM, EPHB2, EPHX2, EPRS1, ERAP1, ERICH1, ERO1A, ERP29, ESRRG, ESYT1, ETF1, ETHE1, ETV7, EVL, EXOC3L4, EXOSC3, EZR, F10, F2R, FAABTP, FADS1, FADS2, FAIM2, FAM107A, FAM107B, FAM13C, FAM162A, FAM168B, FAM199X, FAM20A, FAM217B, FAM234A, FAM3B, FAM53B, FANCL, FBLN1, FBXL5, FBXO22, FBXO32, FBXW5, FCHO1, FDCSP, FDFT1, FDX1, FER, FERMT2, FGF11, FGGY, FHL1, FHL2, FHOD3, FIBIN, FJX1, FKBP1A, FKBP2, FKBP4, FLNA, FLOT1, FLOT2, FMNL2, FN1, FNBP1, FOS, FOSB, FOXP4, FOXS1, FRMD8, FRZB, FTL, FXYD1, FYB1, FYTTD1, G3BP1, GADD45B, GADD45G, GAPDH, GCA, GCLC, GCN1, GCNT1, GEM, GEMIN8, GET1, GFM1, GFPT1, GGCX, GHDC, GIT2, GJA4, GJB3, GLI1, GLRX2, GLUL, GLYR1, GMCL1, GMPR, GNA12, GNG11, GNG2, GNPAT, GOLGA5, GON7, GORAB, GOSR1, GP1BA, GPANK1, GPATCH4, GPBP1L1, GPR108, GPSM3, GPX1, GPX3, GPX4, GREM1, GRINA, GRSF1, GSK3B, GSN, GSTM5, GSTP1, GTF3A, GTF3C1, GUCY1A1, GUCY1A2, GYPC, H1-10, H2AC6, H2AJ, H2AZ1, H2AZ2, H3-3B, H6PD, HACD3, HADH, HAPLN3, HAX1, HCK, HDAC11, HECTD1, HEG1, HELB, HELLS, HEXD, HEXIM2, HIBADH, HIF1A, HIGD1A, HINT1, HINT2, HIPK2, HLA-A, HLA-C, HLA-DMA, HLA-DPB1, HLA-DRA, HLA-DRB1, HLA-E, HM13, HMCN1, HMGCR, HMGN3, HMOX1, HMSD, HNMT, HNRNPUL2, HOPX, HOXB6, HOXB7, HPCAL1, HPGD, HRH1, HS3ST3A1, HSBP1, HSD17B14, HSD17B4, HSPA4, HSPA6, HVCN1, ICA1, ICAM2, ID4, IDH1, IDH2, IDH3A, IDI1, IDO1, IER2, IER3, IER5, IFITM3, IFNAR1, IFNGR1, IFNGR2, IFT22, IFT43, IGF1, IGFBP4, IGFBP5, IGFBP7, IGSF10, IKBKE, IKZF4, IL11RA, IL13RA1, IL27RA, IL2RG, IL32, IL34, IL3RA, IL4I1, IL4R, IL6ST, ILKAP, IMP3, IMPACT, INF2, INHBA, INPP4A, INPP5B, INPP5K, INSIG1, IPO9, IQCK, IQSEC1, IRAK4, IRF1, IRF2BPL, IRS2, ISCU, ISG20L2, ISOC1, ITCH, ITFG2, ITGA5, ITGA6, ITGA8, ITGAM, ITGAV, ITGB2, ITGB3BP, ITGB4, ITGB8, ITIH5, ITPR2, IWS1, JAK1, JAK2, JAK3, JMJD8, JPT1, JUN, JUNB, KANSL2, KBTBD2, KBTBD6, KCNK13, KCTD20, KCTD6, KDM1A, KDM2A, KDM4A, KEL, KHDRBS3, KIAA1217, KIF1B, KIF3A, KIFAP3, KIFC3, KLF10, KLF2, KLF4, KLF9, KLHL24, KLHL25, KLHL36, KLHL9, KMT5A, KRCC1, KRT2, KTN1, LACTB, LACTB2, LAGE3, LAMA3, LAMA4, LAMA5, LAMB3, LAMP1, LAMTOR2, LAP3, LAPTM4A, LARP1, LARP4, LARP4B, LCA5, LDHA, LDLRAD3, LDLRAD4, LGALS1, LGALS9, LGI2, LHPP, LIFR, LIN52, LITAF, LMF1, LMNB2, LNPEP, LONRF1, LPAR1, LPAR6, LPCAT1, LPP, LRMDA, LRP1, LRR1, LRRC61, LRRC75A, LRRC8B, LRRFIP1, LRRK1, LRRN3, LSAMP, LSM2, LSM4, LSM5, LSR, LTBP1, LTBP2, LTBP4, LTF, LUC7L, LXN, LY96, LYPLA1, LYPLAL1, LYSMD2, M6PR, MACROH2A2, MADCAM1, MAFF, MAGI1, MALT1, MAN2C1, MAOB, MAP1LC3A, MAP2K3, MAP3K13, MAP3K14, MAP3K6, MAP4K4, MAPK1, MAPK14, MAPK9, MAPKAP1, MAPRE1, MAPRE3, MARCHF2, MARCHF5, MARCKS, MARCKSL1, MATN2, MBOAT2, MBOAT7, MCAM, MCC, MCFD2, MCL1, MCM5, MCM6, MCRIP2, MDH1, MDM2, MED1, MED27, METTL13, METTL21A, MFAP2, MFAP4, MFGE8, MGAT2, MGP, MGRN1, MID1IP1, MIEN1, MILR1, MINDY2, MINK1, MIS18BP1, MLF1, MLKL, MLLT1, MLLT6, MLX, MMAB, MMD, MMP19, MMP2, MMP23B, MMP7, MNDA, MORC3, MOXD1, MPC2, MPV17L2, MPZL1, MRAS, MRRF, MRTFB, MSH6, MSI2, MSMO1, MSN, MSRB3, MST1R, MT1M, MTCH2, MTHFD1, MTHFS, MTSS1, MTX2, MVD, MXRA8, MYBPC2, MYDGF, MYH11, MYL5, MYL6, MYL9, MYLIP, MYO1B, MYO1C, MYO1E, MYO6, NAA38, NADSYN1, NAF1, NAGPA, NANS, NAP1L5, NAPG, NAPRT, NAT10, NAXE, NBEAL1, NBL1, NCBP1, NCBP2, NCEH1, NCK1, NCKAP5, NCS1, NDRG2, NDUFA5, NDUFA7, NDUFAF1, NDUFAF3, NDUFB4, NDUFC1, NDUFS2, NECAP2, NECTIN2, NEDD1, NEK6, NES, NEXN, NFASC, NFE2L1, NFE2L3, NFKBIA, NFKBIE, NFKBIZ, NFYB, NGFR, NGRN, NHERF2, NICOL1, NINJ1, NIPA2, NIT1, NME1, NME7, NMNAT3, NNMT, NOP10, NPB, NPC2, NPDC1, NPLOC4, NPNT, NPPC, NRAS, NRIP1, NRM, NSMCE1, NSMCE2, NSMCE3, NSMCE4A, NSMF, NT5DC1, NT5DC2, NT5E, NTAQ1, NTPCR, NUB1, NUDT16, NUDT16L1, NUDT22, NUTF2, NXPE3, OAZ1, ODC1, OGDH, OGFRL1, OLFM1, OLFML2B, OLFML3, ORAI1, ORC3, OSBP, OSBPL8, OSGEP, OSTF1, OSTM1, OTULIN, PABPN1, PACS1, PACSIN2, PAK4, PAPLN, PAPPA, PAPSS1, PAPSS2, PARK7, PARM1, PARP1, PARP4, PARVB, PAXBP1, PBX2, PCBD1, PCDHAC1, PCK2, PCOLCE2, PCYT2, PDCD10, PDCD2, PDCD4, PDCL3, PDE7A, PDGFRA, PDHA1, PDIA6, PDK4, PDLIM1, PDLIM4, PDLIM5, PDPN, PDRG1, PEA15, PEPD, PEX13, PFKFB3, PFN1, PGF, PGLS, PGP, PHF6, PHGDH, PHKB, PICALM, PICK1, PIGS, PIK3IP1, PINK1, PINX1, PISD, PITPNB, PITPNC1, PKDCC, PKP2, PLA2G5, PLAC9, PLCB4, PLCD1, PLD2, PLEK, PLEKHG1, PLEKHM2, PLEKHO1, PLGRKT, PLOD2, PLPP1, PLPP6, PLSCR1, PLXDC1, PMEPA1, PMP22, PNKP, PNO1, PNPLA2, POGLUT1, POLD1, POLD4, POLR2H, POLR2I, POP5, POPDC2, PPARA, PPARD, PPAT, PPDPF, PPFIBP2, PPIC, PPID, PPP1R12B, PPP1R14B, PPP1R15A, PPP1R18, PPP1R2, PPP4R3B, PPP6C, PPP6R3, PRDM2, PREB, PRKAG1, PRKAR2A, PRKDC, PRMT9, PRPF38B, PRR4, PRRC2B, PRRC2C, PRRX1, PRSS12, PRTFDC1, PRUNE1, PRUNE2, PRXL2B, PSAP, PSD3, PSMA5, PSMA7, PSMB3, PSMD1, PSMD13, PSMD14, PSMD2, PSMD7, PSMD9, PSME2, PSME3IP1, PSMG1, PTBP3, PTGDS, PTGER1, PTGES2, PTGR3, PTPN1, PTPN9, PTPRF, PTPRM, PTRH1, PTRH2, PTRHD1, PTTG1IP, PYCARD, QNG1, QPRT, QSOX1, R3HDM4, RAB11A, RAB11FIP1, RAB12, RAB13, RAB21, RAB29, RAB2A, RAB32, RAB6A, RABGAP1, RABL6, RAD1, RAI14, RALA, RALGAPA1, RALGDS, RALY, RAMP1, RAMP2, RAMP3, RANBP2, RAP1B, RAP1GDS1, RAP2B, RAPGEF1, RARRES1, RASEF, RASGEF1A, RASSF2, RASSF4, RBM15B, RBM18, RBM38, RBM47, RBP1, RBP5, RCAN2, RCC2, RCL1, RCN1, RDH10, RDX, RELB, RELL1, REPIN1, RERG, RFT1, RFTN1, RGMA, RGP1, RGS2, RGS9, RHBDD2, RHOB, RHOBTB3, RHOJ, RIGI, RIOX2, RIPOR1, RMDN1, RNF141, RNF145, RNF168, RNF181, RNF19A, RNF207, RNF216, RNF220, RNF34, ROBO1, ROCK2, RRBP1, RRM2B, RRN3, RSPO2, RSRP1, RTCA, RTCB, RTN4, RTN4R, RUFY1, RUVBL1, S100A10, S100A11, S100A3, S100A4, S100A6, S1PR3, SAC3D1, SAMD11, SANBR, SAR1B, SART3, SAT1, SCARA3, SCARA5, SCARB1, SCG5, SCLT1, SCMH1, SCP2, SCYL1, SDC2, SDC3, SDCBP, SDCCAG8, SDHD, SDSL, SEC11C, SEC23B, SEC61B, SELENOH, SELENOK, SELENOM, SELENOP, SELENOT, SEPTIN10, SEPTIN4, SERINC1, SERP1, SERPINA5, SERPINB1, SERPINB9, SERPINE2, SERPING1, SETD3, SEZ6L2, SF3A3, SF3B1, SF3B2, SFT2D1, SFT2D3, SFXN5, SGCE, SGMS1, SGPL1, SGSH, SH3BGRL, SH3BGRL3, SH3BP5, SHB, SHISA3, SHKBP1, SHLD2, SHTN1, SIAH1, SIK2, SIL1, SINHCAF, SIRAL1, SIRAL2, SKIC2, SKIL, SLAIN2, SLAMF8, SLC12A2, SLC15A4, SLC16A4, SLC1A2, SLC20A1, SLC25A11, SLC25A4, SLC25A5, SLC27A6, SLC2A3, SLC2A6, SLC30A7, SLC35A3, SLC38A2, SLC39A7, SLC39A9, SLC40A1, SLC43A2, SLC5A6, SLC66A2, SLC71A1, SLC7A7, SLCO2B1, SLFN5, SMAD9, SMAP2, SMARCA4, SMG9, SMIM12, SMOX, SMYD2, SNAI2, SNAP23, SNAP91, SNAPIN, SND1, SNRNP200, SNRNP70, SNUPN, SNX1, SNX10, SNX13, SNX33, SOCS3, SOD2, SOD3, SORCS1, SORCS2, SORL1, SOS1, SOX8, SOX9, SPAG1, SPARCL1, SPCS3, SPECC1, SPHK1, SPIB, SPIC, SPICE1, SPINDOC, SPINT1, SPON2, SPRED2, SQLE, SRA1, SREBF2, SREK1, SRGAP1, SRGN, SRM, SRP72, SRPX, SRSF3, SRSF5, SRSF7, SSBP2, SSR4, SSTR2, SSX2IP, ST8SIA1, STAP2, STAR, STAT5B, STING1, STK17B, STK4, STMN3, STMP1, STRA6, STRAP, STX4, STX5, STXBP4, STXBP6, SUB1, SUFU, SUMF2, SUMO1, SUMO3, SUOX, SUPT16H, SUPT4H1, SUPT7L, SUSD1, SYNDIG1, SYNGR2, SYNJ2, SYNM, SYNPO2, SYPL1, SYS1, SYT1, TAF10, TAF8, TAGLN, TALDO1, TARBP1, TARS1, TBC1D10A, TBC1D10B, TBC1D4, TBC1D8B, TBCB, TBCC, TBK1, TBL3, TCEAL2, TCF21, TCF3, TCF7L2, TCIM, TCN2, TFDP1, TFE3, TFPT, TFRC, TGFB1, TGFBRAP1, TGIF2, TGM2, THAP11, THBS1, THOC2, THTPA, THY1, TIGAR, TIMM8B, TIMMDC1, TIMP1, TJP1, TLCD1, TLE4, TLR1, TLR4, TLR6, TM4SF1, TM7SF2, TM9SF1, TMA16, TMED9, TMEM106B, TMEM119, TMEM123, TMEM132A, TMEM138, TMEM141, TMEM14C, TMEM150A, TMEM150C, TMEM158, TMEM163, TMEM168, TMEM178B, TMEM186, TMEM205, TMEM230, TMEM259, TMEM268, TMEM37, TMEM50A, TMEM50B, TMEM9B, TMSB10, TMSB4X, TNC, TNFAIP2, TNFAIP3, TNFAIP8, TNFRSF14, TNFRSF1B, TNFRSF9, TNFSF13B, TNIK, TNIP2, TNK1, TNRC6C, TNS3, TNXB, TOM1L1, TOMM40, TOMM5, TOR1AIP2, TP53, TP53I3, TPGS2, TPM2, TRABD2A, TRADD, TRAF1, TRAF3, TRAF7, TRAPPC1, TRAPPC12, TRAPPC4, TRIB2, TRIM14, TRIM32, TRIM44, TRIO, TRIP12, TRMT11, TRMT6, TSC22D1, TSC22D3, TSC22D4, TSPAN15, TSPAN16, TSPAN18, TSPAN31, TTC14, TTC23, TTC28, TTC3, TUBB2B, TUBB6, TUBG2, TWF1, TWF2, TXNDC17, TXNIP, UBA3, UBAC1, UBD, UBE2D1, UBE2E1, UBE2F, UBFD1, UBL7, UBLCP1, UBR4, UHMK1, UMAD1, UNC45A, UNC50, UNKL, UQCC4, UQCC5, UQCR11, UQCRQ, USF2, USP25, USP31, USP39, USP40, USPL1, VAMP3, VANGL2, VAPA, VAPB, VAV2, VCAM1, VCAN, VEGFA, VEZT, VILL, VIM, VIPAS39, VPS13A, VPS37B, VRK3, VWA1, WASHC3, WASHC4, WBP11, WDR1, WDR43, WDR45B, WDR73, WDR77, WIPF3, WIPI1, WIPI2, WNT5A, WSB2, XKR4, XPC, XPNPEP1, XPO1, XRCC1, XYLT2, YARS2, YBX3, YDJC, YIPF1, YPEL2, YPEL5, ZBTB16, ZBTB7A, ZDHHC17, ZDHHC2, ZDHHC24, ZEB1, ZFAND2A, ZFAND6, ZFP36, ZFP36L1, ZFP36L2, ZKSCAN1, ZMAT1, ZMYM1, ZMYM2, ZNF12, ZNF146, ZNF148, ZNF184, ZNF205, ZNF226, ZNF267, ZNF467, ZNF503, ZNF532, ZNF576, ZNF579, ZNF580, ZNF629, ZNF644, ZNF664, ZNF7, ZNF706, ZNF875, ZNF91, ZNHIT2, ZNRF2, ZSWIM7, ZSWIM8, ZYX

Column: jem_20250471_tables3.xlsx-ileal_PP_5_CXCL10-Gene
Genes (384): AARSD1, ABHD16A, ACO1, ACOT11, ACP2, ADAR, ADIRF, ADPRS, AK2, ALDH1A1, AMFR, AMMECR1L, ANKRD49, ANP32E, APOBEC3G, APOL1, APOL2, APOL3, APOL6, ARF3, ARL17A, ARPC4, ASCC2, ASTE1, ATP6V0A2, ATR, ATXN7, B2M, B4GALT7, BCAT2, BEX5, BIRC3, BLOC1S2, BOLA3, BST2, BTN3A2, BTN3A3, BUB3, C3orf62, C5orf15, C9orf85, CAAP1, CALCOCO2, CALHM6, CALR, CASP8AP2, CBR1, CC2D1A, CCDC102B, CCDC7, CCL19, CCL5, CD38, CD40, CDC42SE2, CDK12, CDKL3, CFHR1, CHI3L1, CHRDL2, CLIC4, CMPK2, COG3, COG6, COX18, CTSH, CTSS, CXCL10, CXCL11, CXCL3, CXCL6, CXCL8, CXCL9, CYRIB, DBF4, DCN, DDX24, DERL1, DHODH, DHX9, DLK2, DMTF1, DNAJA1, DNAJC10, DNAJC16, DNAJC3, DNAL4, DNM1L, DNPEP, DOCK10, DOCK9, DOK1, DPEP1, DPH2, DRAM1, DTD1, DTWD2, DYNLT1, ECHDC1, EEF2, EGR1, EIF3J, EIF4E, EIF5A, ELP1, ENO1, EPHB2, EPSTI1, ETV7, EVA1A, FADS1, FADS2, FAHD2A, FAIM, FAM111A, FANCM, FBXO45, FBXW4, FCGR2A, FCHSD2, FHL5, FKBPL, FOXA3, FOXJ2, GAPVD1, GBP1, GBP2, GBP3, GBP4, GBP5, GJA4, GLIPR2, GMPPA, GMPR, GNL3, GOLGA1, GP1BA, GPC4, GPD1L, GSN, GTPBP1, GUCY1A1, GYS1, HAPLN3, HELZ2, HERC5, HIVEP1, HLA-B, HLA-C, HLA-DOB, HLA-DQA1, HLA-DRA, HLA-E, HLA-F, HNRNPR, HOXC6, HYAL2, IBTK, ID1, IDE, IDO1, IFI16, IFI27, IFI35, IFI44, IFI44L, IFI6, IFIH1, IFIT1, IFIT2, IFIT3, IFITM3, IL15, IL15RA, IL18BP, IL32, IL3RA, IL4I1, IRF7, ISG15, ISG20, ITGA2, JUNB, KAT6B, KATNAL1, KCTD5, KLHL5, KPNA3, KRABD4, KRIT1, L3MBTL4, LAMB3, LAMTOR2, LAP3, LGALS9, LGR4, LHPP, LITAF, LRBA, LRRC28, LRRC40, LRRC61, LST1, LY6E, MANF, MAP3K13, MAP3K14, MAP3K4, MAP4K5, MBLAC1, MCRS1, MCUB, MDFI, METTL25, MFAP4, MGP, MICALL2, MOB3B, MOV10, MRNIP, MSANTD2, MT2A, MTA1, NFYB, NGLY1, NINJ2, NPFFR1, NSMCE4A, NUAK2, NUB1, NXT2, OAS1, OAS3, OASL, ODF2L, OGG1, OTUD4, P2RX2, PALB2, PARP14, PBX1, PDIA3, PEA15, PECR, PHF8, PIERCE1, PINLYP, PIP5K1A, PLAAT4, PLD2, PLEKHO1, PLXNC1, PML, PNPT1, POLE4, POPDC3, PPA1, PPP1R9B, PPP2CA, PRKAG2, PRKCA, PRSS36, PRXL2C, PSMB8, PSMB9, PSME1, PSME2, PTMA, PUF60, RAB10, RAB28, RALB, RAP2C, RAVER2, RBCK1, RBM15, RBM48, RCN1, RGL2, RHEBL1, RIF1, RLIG1, RND3, RNF114, RNF213, RNMT, RPP40, S100A6, S1PR3, SAMD9, SAMD9L, SCO2, SDF2L1, SDSL, SEC63, SECTM1, SEL1L, SELENOM, SFT2D3, SLC16A14, SLC26A2, SLC27A4, SLC2A6, SLC2A9, SLC30A7, SLC33A1, SLC43A2, SMCHD1, SMIM20, SNRPG, SOCS6, SOD2, SSX2IP, ST3GAL5, STAG1, STAT1, STK11, SULT1A3, TAP1, TAP2, TAPBP, TCF20, TENM3, THAP12, TIMM23B, TIMP1, TIPE3, TLR3, TMEM131, TMEM144, TMEM208, TMEM268, TMEM42, TMEM51, TMSB10, TMX1, TNFAIP2, TNFRSF14, TNFRSF18, TNFSF10, TNFSF13B, TOE1, TPD52L2, TPM1, TPRKB, TRAF1, TSLIG3B, TSTD2, TTC14, TUFM, TWIST2, TXNRD1, TYMP, TYW3, UBD, UBE2L6, UBQLN4, UGGT1, UIMC1, USP10, VAMP5, VCAM1, VPS54, WARS1, WDR27, WWC3, XAF1, XRCC5, YIF1A, ZDHHC21, ZFAND3, ZNF383, ZNF441, ZNF486, ZNF502, ZNF606, ZNF618, ZNF639, ZNF641, ZNF691, ZNG1E, ZNRF2, ZUP1, ZZZ3

Column: jem_20250471_tables3.xlsx-ileal_PP_6_MRC-Gene
Genes (1558): A2M, AAK1, ABCC3, ABCC4, ABHD17A, ABHD5, ABRACL, ABTB1, ACAP2, ACER3, ACOT7, ACP1, ACP2, ACP5, ACSL3, ACTB, ACTG1, ACTN1, ACTR1A, ACVRL1, ADAMDEC1, ADAMTS1, ADAMTSL1, ADCY5, ADGRL2, ADGRL3, ADH1B, ADM, ADRA2A, ADRM1, AFDN, AFF3, AFF4, AFMID, AGAP1, AGGF1, AGL, AGT, AGTRAP, AHNAK, AHNAK2, AIFM2, AKAP11, AKAP12, AKIP1, AKR1B1, ALCAM, ALDH1A1, ALDH2, ALDH3A2, ALKAL2, ALKBH7, ALPK2, ANAPC16, ANGPTL1, ANKRD13D, ANKRD29, ANP32A, ANPEP, ANTXR1, ANTXR2, ANXA1, ANXA2, ANXA4, ANXA5, ANXA6, AOPEP, AP1S2, AP2B1, AP4M1, APCDD1, APLP2, APMAP, APOC1, APOE, APOL1, APP, APRT, ARF5, ARFGAP3, ARFGEF1, ARHGAP10, ARHGAP15, ARHGAP28, ARHGAP29, ARHGAP42, ARHGAP5, ARHGAP6, ARHGDIA, ARHGDIB, ARID5B, ARL3, ARL4C, ARL6IP1, ARPC1B, ARPC2, ARPC3, ARPC5L, ARRDC2, ARSA, ASAP1, ASB13, ASCC3, ASPN, ASXL2, ATF3, ATG101, ATL1, ATOX1, ATP1B1, ATP2B1, ATP2C1, ATP5F1B, ATP5F1D, ATP5F1E, ATP5MF, ATP6AP1, ATP6AP2, ATP6V1E1, ATP6V1G1, ATP8A2, ATRAID, AURKAIP1, AXL, B2M, B4GALT4, BACE2, BACH1, BAG1, BAMBI, BAZ1A, BBLN, BCAP29, BDH2, BDKRB2, BEX3, BEX4, BIRC3, BLTP3B, BMP1, BMP2, BMP2K, BMP4, BMP5, BMP7, BNC2, BNIP2, BNIP3, BORCS7, BPNT2, BRD1, BRI3, BRK1, BSG, BST2, BTBD3, BTBD6, BTG1, BTN2A2, BZW1, BZW2, C11orf58, C12orf57, C12orf75, C14orf119, C16orf89, C19orf53, C1QTNF3, C1R, C1S, C1orf21, C1orf54, C2, C3, C3orf38, C5orf15, C5orf24, C6orf120, C7, CADM3, CALD1, CALR, CALU, CAMK1, CAMK2D, CAMK2N1, CAMTA1, CAPG, CAPN2, CAPNS1, CAPZB, CARD16, CARHSP1, CASK, CASP6, CAV1, CAV2, CAVIN3, CCDC107, CCDC186, CCDC68, CCDC80, CCDC91, CCL11, CCL19, CCL2, CCL21, CCN1, CCN2, CCN4, CCND1, CCND3, CCNG1, CCNY, CCPG1, CCT5, CD151, CD164, CD24, CD2AP, CD320, CD40, CD46, CD55, CD59, CD63, CD74, CD82, CD9, CDC37L1, CDC42, CDC42EP2, CDC42EP3, CDC42EP5, CDC50A, CDC5L, CDH11, CDH13, CDK11B, CDK2, CDK2AP1, CDK2AP2, CDKN1A, CDKN1C, CEBPB, CELF2, CENPW, CEP170, CFB, CFD, CFH, CFHR1, CFI, CFL1, CGNL1, CHCHD10, CHCHD5, CHI3L1, CHIC2, CHID1, CHL1, CHMP2A, CHMP3, CHMP5, CHP1, CHRD, CHRDL1, CHURC1, CIB2, CIBAR1, CILK1, CILP, CIRBP, CISD1, CISD2, CITED4, CLEC2B, CLIC1, CLINT1, CLIP4, CLPTM1, CLSTN2, CLTA, CLU, CMIP, CMTM6, CNN3, CNOT4, CNP, CNPY2, CNPY4, COL14A1, COL16A1, COL18A1, COL1A1, COL1A2, COL23A1, COL3A1, COL4A1, COL4A2, COL5A1, COL6A1, COL6A2, COL6A3, COL8A2, COLEC12, COMMD2, COMMD4, COMMD5, COPB2, COPS9, COQ8A, CORO1B, COX14, COX5A, COX6B1, COX7A1, COX7A2, COX7C, CP, CPE, CPED1, CPM, CR1L, CRB2, CREG1, CRIP1, CRMP1, CRYAB, CSNK1A1, CSNK1E, CSNK1G2, CSRP1, CST1, CST3, CSTB, CSTPP1, CTDSPL, CTDSPL2, CTHRC1, CTSA, CTSB, CTSD, CTSF, CTSH, CTSK, CTSS, CTSZ, CTTN, CUEDC2, CUTC, CXCL1, CXCL12, CXCL13, CXCL14, CXCL2, CXCR4, CYB5R3, CYBRD1, CYGB, CYP1B1, CYP27A1, CYP4F12, DAAM1, DAB2, DAD1, DAP, DBI, DCAF10, DCAF7, DCLK1, DCN, DCPS, DDAH2, DDHD1, DDIT4, DDOST, DDT, DDX19B, DDX24, DDX52, DDX6, DECR1, DEPP1, DERL1, DESI2, DGUOK, DHRS3, DHRS7B, DHX36, DIAPH2, DICER1, DIO2, DKK3, DLL1, DLST, DMKN, DNAJB1, DNAJB11, DNAJB4, DNAJB6, DNAJC1, DNAJC10, DNAJC15, DNAJC3, DNAJC7, DNPH1, DOC2B, DPP7, DPP9, DPT, DRAP1, DSE, DSP, DTX3, DUSP1, DYNC1I2, DYNC1LI1, DYNLL1, DYNLT1, DYNLT3, ECE1, ECM1, EDEM2, EDF1, EDIL3, EDNRB, EEF1A1, EEF1D, EFEMP2, EFNA5, EFNB1, EGFL6, EGLN2, EGLN3, EGR1, EID2, EIF1, EIF3E, EIF4A2, EIF4B, EIF4E2, EIF4G2, EIF5A, EIF5B, EIF6, ELK4, ELOB, EMB, EMC2, EMC7, EMID1, EMILIN1, EMP1, EMP2, ENC1, ENHO, EPAS1, EPCIP, EPHA3, EPHB6, EPN2, EPS8, EPSTI1, ERBB2, ERCC4, ESD, ETS1, ETS2, ETV7, EVA1B, EVA1C, EXOSC1, EXT1, EZR, F10, F2R, F3, FABP5, FAIM2, FAM107A, FAM114A1, FAM120A, FAM13A, FAM13C, FAM162A, FAM174C, FAM20C, FAM234A, FAM32A, FAM3A, FAM89B, FARP1, FAT1, FAU, FBLIM1, FBLN1, FBN1, FBXO21, FBXO32, FBXO6, FCGRT, FCHO2, FDX2, FERMT2, FGD4, FGF2, FGF7, FHL1, FHL2, FHL3, FIBIN, FIGN, FILIP1, FIP1L1, FKBP2, FKBP4, FKBP5, FKBP9, FLRT2, FLT3LG, FNBP1L, FNDC1, FNDC3B, FNIP2, FOS, FOSB, FOXF1, FOXF2, FOXO1, FOXP1, FRMD6, FRY, FRZB, FSTL1, FTH1, FTL, FUT8, FXYD1, FXYD5, FXYD6, FYRD1, FZD7, GAA, GADD45B, GADD45G, GALNS, GAPDH, GAPVD1, GASK1B, GATM, GBP1, GBP3, GBP4, GCC2, GCLC, GDE1, GEM, GET3, GFOD1, GFRA1, GFUS, GGNBP2, GGT5, GINM1, GJA1, GLG1, GLI3, GLIPR2, GLUL, GMFG, GMPPA, GNA11, GNAI1, GNAI2, GNAL, GNAS, GNB1, GNG11, GNG5, GPAT4, GPC1, GPNMB, GPS2, GPSM3, GPX1, GPX4, GRAMD1A, GRB2, GREM1, GRIA4, GRK5, GRN, GRSF1, GSDMD, GSK3A, GSN, GSPT2, GSTM5, GSTO1, GTF2F2, GUCY1A1, GUCY1B1, GUK1, GULP1, GUSB, GYPC, H2AX, H3-3A, H3-3B, HACD3, HACD4, HAS2, HDLBP, HEG1, HERPUD1, HEXA, HIF3A, HIGD2A, HINT1, HINT2, HLA-A, HLA-B, HLA-C, HLA-DRB1, HLA-E, HLA-F, HM13, HMCN2, HMGB1, HMGB2, HMGN3, HNMT, HNRNPUL1, HOOK3, HOXA5, HOXA6, HOXB3, HOXB7, HPGD, HRCT1, HSBP1L1, HSP90AA1, HSP90B1, HSPA1A, HSPA1B, HSPA6, HSPB1, HSPB8, HSPG2, HTATIP2, HVCN1, HYAL2, ICMT, ID1, ID2, ID3, ID4, IDH2, IER2, IER3IP1, IER5L, IFI27, IFI27L2, IFI44L, IFITM1, IFITM3, IFNAR1, IFNGR1, IFNGR2, IFRD1, IGF2BP2, IGFBP3, IGFBP4, IGFBP5, IGFBP6, IGFBP7, IK, IKBIP, IL10RB, IL11RA, IL15, IL1R1, IL27RA, IL32, IL33, IL34, IL3RA, IL4I1, IL6ST, ILK, ILRUN, IMPDH2, ING3, INHBA, INPP5K, INTS11, INTS6, IP6K1, IP6K2, IRAG1, IRF2, ISCU, ISG15, ISLR, ISOC1, ITFG1, ITGA5, ITGAV, ITGB1, ITGB5, ITGB8, ITM2A, ITM2B, ITM2C, ITPR2, ITPRID2, ITPRIPL2, ITSN2, IVNS1ABP, JAG1, JAK1, JAK2, JAM2, JAM3, JOSD2, JUN, JUNB, KANK1, KCTD12, KCTD9, KDELR3, KIAA0040, KIAA1217, KIAA2013, KIF2A, KLF10, KLF13, KLF2, KLF4, KLF6, KLHDC3, KLHL36, KMT2B, KRAS, KREMEN1, KRT17, KRT18, KRT8, KRTCAP2, LAMA4, LAMA5, LAMB1, LAMC1, LAMP2, LAP3, LAPTM4B, LATS2, LCMT1, LDHA, LDLRAD4, LENG1, LEPROT, LEPROTL1, LGALS1, LGALS3, LGALS3BP, LGMN, LHFPL6, LIMCH1, LIMD2, LIMS1, LMAN1, LMCD1, LMF2, LMNA, LMO4, LNPEP, LOX, LOXL1, LOXL2, LPAR1, LPGAT1, LPIN2, LRP1, LRP3, LRPAP1, LRRC57, LRRC58, LRRC59, LRRN3, LSAMP, LSM8, LTA4H, LTBP2, LTBR, LUM, LUZP1, LY6E, LZTS2, MACROH2A1, MACROH2A2, MAF, MAFB, MAFF, MAFG, MALT1, MAML2, MANF, MAOB, MAP1LC3B, MAP2K2, MAPK1, MAPK3, MARCHF9, MARCKS, MASP1, MATN2, MAZ, MBD2, MBOAT2, MCOLN1, MCTP2, MCUR1, MDFIC, MDK, MDM2, MDM4, MED13, MED30, MEF2A, MEIS1, MEIS2, MEIS3, MESD, METTL26, MFAP2, MFAP4, MFGE8, MGAT4B, MGLL, MGP, MICAL2, MICALL2, MICOS10, MID1, MIER1, MIF, MITF, MKKS, MLEC, MMD, MMP11, MMP14, MMP2, MMP23B, MOB1B, MOB2, MOB4, MORC4, MORF4L1, MOXD1, MPG, MPRIP, MPST, MRC2, MSC, MTDH, MTMR2, MTPN, MTX1, MUC12, MUSK, MVP, MXD4, MXRA5, MXRA8, MYC, MYDGF, MYG1, MYH9, MYL12A, MYL12B, MYL9, MYLIP, MYO10, MYO1C, MYOF, NAGK, NAGLU, NAP1L1, NAT9, NBL1, NCAM1, NCK1, NCK2, NDRG1, NDRG2, NDUFA1, NDUFA11, NDUFA13, NDUFA5, NDUFA6, NDUFA9, NDUFB11, NDUFB2, NDUFB4, NDUFB7, NDUFC2, NDUFS5, NDUFS7, NDUFS8, NECAP2, NECTIN2, NECTIN3, NEGR1, NEO1, NES, NET1, NEU1, NFE2L1, NFE2L2, NFE2L3, NFIA, NFIB, NFIL3, NFKBIA, NFKBIZ, NICOL1, NID1, NINJ1, NIPSNAP1, NLGN4X, NLRP1, NOA1, NOL7, NOP53, NPB, NPM1, NPNT, NPTN, NR2F2, NR2F6, NRG1, NRP1, NSG1, NSRP1, NT5C, NTMT1, NTPCR, NUCB1, NUCB2, NUCKS1, NUDT22, NXN, NXT1, OAF, OFD1, OGA, OGT, OPTN, ORAI2, OS9, OSBPL1A, OSBPL8, OST4, OSTC, OTUD5, OTULIN, OTULINL, P2RX4, P3H3, P4HB, PABPC1, PAFAH1B1, PAG1, PALLD, PAM, PAPPA, PARP14, PAXX, PBXIP1, PCBP2, PCDH11X, PCDH18, PCOLCE, PDCD10, PDCD4, PDCD5, PDCD6IP, PDE4DIP, PDGFC, PDGFD, PDGFRA, PDIA3, PDIA4, PDIA5, PDIA6, PDK2, PDLIM2, PDLIM3, PDLIM4, PDLIM5, PDPN, PEA15, PEAK1, PEBP1, PELO, PERP, PFDN2, PFN1, PGAM1, PGLS, PGM1, PGP, PHACTR2, PHC2, PHF19, PHIP, PHLDA2, PHLDB1, PHLDB2, PHYH, PIAS3, PID1, PIGC, PIGK, PIGT, PIK3CA, PIK3IP1, PIM3, PIN1, PITX1, PKIG, PKM, PKN2, PKP2, PLAAT4, PLAC9, PLAT, PLAU, PLBD1, PLD3, PLEKHA3, PLEKHA4, PLEKHA5, PLEKHF1, PLEKHG1, PLEKHJ1, PLEKHO1, PLIN3, PLOD2, PLPP3, PLXDC1, PLXNA1, PLXNB2, PMAIP1, PMEPA1, PMP22, PNO1, PNRC1, POGZ, POLE4, POLR2L, POLR3K, POMP, POP4, POSTN, POU2AF3, PPA1, PPIA, PPIB, PPIC, PPP1CA, PPP1R14A, PPP1R14B, PPP1R15A, PPP1R2, PPP1R35, PPP1R7, PPP2CB, PRDM1, PRDX2, PRDX4, PRDX5, PRDX6, PRELP, PREX2, PRKAR2B, PRKD3, PRMT1, PROCR, PRP4K, PRR5, PRRC2C, PRXL2A, PSD3, PSEN2, PSIP1, PSMA1, PSMA2, PSMA3, PSMA5, PSMA7, PSMB1, PSMB3, PSMB5, PSMB6, PSMC3, PSMC4, PSMC6, PSMD7, PSMD8, PSME2, PSMG1, PTCH1, PTDSS2, PTEN, PTGDR2, PTGDS, PTGER1, PTGER2, PTGER3, PTGES, PTGFR, PTGIR, PTGR1, PTMA, PTP4A3, PTPN18, PTPRD, PTPRE, PTS, PTTG1IP, PUF60, PXDN, PYCARD, QKI, QPRT, RAB11B, RAB2A, RAB34, RAB5C, RAB8B, RABAC1, RAD50, RAI2, RALB, RALY, RAMAC, RAMP3, RAP1B, RAPGEF5, RARRES2, RASGEF1B, RASL11A, RASSF8, RBM3, RBM6, RBMS3, RBP1, RBX1, RCL1, RCN2, RCSD1, RECQL, REM1, RERG, RFLNB, RFXANK, RGMA, RGS10, RGS2, RGS3, RGS7BP, RHBDF1, RHEB, RHOA, RHOB, RIOK3, RIOX2, RIT1, RND3, RNF115, RNF146, RNF150, RNF207, RNF213, RNF216, RNF24, RNMT, RORA, RPF1, RPN2, RRAD, RRAGB, RRAS, RRBP1, RSBN1L, RSPO1, RSPO2, RSPO3, RTF1, RTN3, RUNX1, RUSF1, RUVBL1, S100A10, S100A11, S100A13, S100A3, S100A4, S100A6, SAA1, SAA2, SAE1, SAMHD1, SAP30L, SAR1B, SAV1, SCAND1, SCARA5, SCO2, SCP2, SCPEP1, SDC2, SDF2L1, SDHD, SEC11A, SEC61A1, SEC61B, SEC61G, SEC62, SELENOM, SELENOS, SELENOW, SEMA3E, SEMA4D, SEPTIN11, SERF2, SERP1, SERPINB1, SERPINB6, SERPINE2, SERPINF1, SERPING1, SERTAD3, SETBP1, SFPQ, SFSWAP, SGCA, SGCB, SGCD, SH3BGRL3, SH3BP5, SH3KBP1, SHFL, SHISA3, SIGIRR, SIKE1, SINHCAF, SKAP2, SKI, SLA, SLC25A28, SLC25A3, SLC25A37, SLC25A38, SLC25A48, SLC26A11, SLC2A6, SLC39A1, SLC39A13, SLC39A6, SLC3A2, SLC52A2, SLC66A3, SLC7A7, SLFN5, SLIRP, SLIT3, SLK, SMAD3, SMAP1, SMARCA2, SMARCA4, SMARCB1, SMARCE1, SMCHD1, SMIM3, SMOC2, SMPD1, SMPDL3A, SMTN, SNAI2, SNAPC2, SNF8, SNRK, SNRNP35, SNRPB, SNRPN, SNX2, SOCS1, SOCS3, SOD1, SOD2, SOD3, SORCS2, SOX4, SOX6, SP5, SPARC, SPARCL1, SPATC1L, SPCS3, SPON2, SPPL2A, SPPL3, SPRY1, SPSB3, SQOR, SREK1IP1, SRGAP1, SRP14, SRSF5, SRSF7, SSBP2, SSBP4, SSR2, SSR3, SSR4, STAP2, STAT2, STAT3, STING1, STK11, STMN1, STMN2, STMP1, STX4, STX7, SUB1, SULF1, SUMF1, SUMO2, SUMO3, SVEP1, SVIL, SYAP1, SYF2, SYNE1, SYNE2, SYNPO2, TAC3, TACC1, TAF11, TAF12, TAF1B, TAGLN, TAGLN2, TAP2, TAPBP, TARDBP, TASOR2, TAX1BP1, TBC1D22A, TBC1D2B, TBCB, TBL1XR1, TBX3, TCEAL4, TCIM, TCIRG1, TDG, TDO2, TENT5A, TFPI, TFPI2, TGDS, TGFB1I1, TGFBI, TGFBR2, TGFBR3, THBD, THBS1, THUMPD2, THY1, TIA1, TIMM22, TIMM29, TIMM8B, TIMP1, TIMP3, TIPRL, TJP1, TKT, TLK1, TM4SF1, TM9SF3, TMBIM6, TMED1, TMED2, TMED4, TMED9, TMEM106C, TMEM119, TMEM132A, TMEM14C, TMEM163, TMEM176A, TMEM176B, TMEM179B, TMEM200C, TMEM204, TMEM258, TMEM266, TMEM37, TMEM50A, TMEM54, TMEM59, TMEM87A, TMEM98, TMEM9B, TMOD3, TMSB10, TMSB4X, TMT1A, TMX3, TNFRSF14, TNFRSF1A, TNFRSF1B, TNFRSF4, TNFSF10, TNFSF11, TNFSF13B, TNFSF14, TNIP2, TNS3, TNXB, TOP1, TP53I11, TP53I3, TP53INP1, TPD52L1, TPM2, TPP2, TPT1, TRAF3, TRIP12, TRIR, TRPA1, TSC22D1, TSC22D3, TSHZ1, TSKU, TSLIG3A, TSLP, TSPAN11, TSPAN15, TSPAN33, TSPAN4, TSPAN8, TSPO, TSR3, TSSC4, TST, TTLL7, TUBA1C, TUBB, TUBB6, TUSC3, TWF1, TWF2, TWIST1, TWSG1, TXNDC15, TXNDC17, TXNDC9, TXNIP, TXNL1, TYMP, UBA3, UBA52, UBA6, UBALD2, UBD, UBE2B, UBE2I, UBE2Z, UBL5, UBTD2, UBXN1, UBXN2A, UBXN4, UCKL1, UFD1, UFM1, UNC93B1, UQCR11, UQCRC1, USP1, USP3, USP53, USP7, UTRN, UXS1, VAMP5, VAPA, VASN, VAT1L, VCAN, VCP, VEGFB, VEZF1, VGLL4, VIM, VIPR2, VKORC1, VMA21, VOPP1, VPS28, VSTM4, VWA1, VWA5A, WARS1, WDR41, WDR48, WFDC1, WLS, WWP1, XRCC5, YAF2, YIF1A, YIPF2, YIPF3, YIPF5, YJU2B, YPEL3, YWHAB, ZBTB1, ZBTB16, ZBTB20, ZBTB7A, ZC2HC1A, ZDHHC24, ZDHHC5, ZDHHC7, ZEB1, ZEB2, ZFP36, ZFP36L1, ZFP36L2, ZMAT3, ZNF267, ZNF428, ZNF503, ZNF90, ZNHIT6
